Gene lists read by software from the paper's tables and supplementary files (Rummagene). Names were converted to human gene symbols, whatever the organism studied; row order is not kept.

Genes (13): ATP1A3 GCH1 HPCA PNKD PRKRA PRRT2 SGCE SLC2A1 TAF1 TH THAP1 TOR1A TUBB4A
Column: coneu-26-406.nxml--Locus_symbol
Caption: of the affected body part. They represent the third most common movement disorder worldwide [**1**]  The current DYT loci (after removal of withdrawn, duplicate and unpublished loci) with associated phenotype, mode of inheritance and genetic cause or linkage interval, wherever knownTOR1ANot knownTAF1TUBB4AGCH1THTHAP118pMR-1PRRT2SGCEATP1A31p36.32–p36.1318p11PRKRA20p11.2–q13.12SLC2A12q312q14.3–q21.3ANO3

Genes (13): ANO3 ATP1A3 GCH1 PNKD PRKRA PRRT2 SGCE SLC2A1 TAF1 TH THAP1 TOR1A TUBB4A
Column: coneu-26-406.nxml--Gene_or_linkage_interval_wherever_known

Paper: PMC4196839
